Paper: PMC9773522
Source: Rummagene, which extracts columns of genes from supplementary tables. Genes are given as human symbols even where the study used another organism, and not in the table's order.

Column: 13293_2022_470_MOESM5_ESM.xlsx-Gametolog_genes-X
Caption: a combination of Godfrey et al. [29] and Skaletsky et al. [30] (Additional file **5**)  Additional file 5: Table S5. X and Y gametology gene list
Genes (18): AMELX DDX3X EIF1AX KDM5C KDM6A NLGN4X PCDH11X PRKX RBMX RPS4X SOX3 TBL1X TGIF2LX TMSB4X TXLNG USP9X VCX ZFX

Column: 13293_2022_470_MOESM5_ESM.xlsx-Gametolog_genes-Y
Caption: a combination of Godfrey et al. [29] and Skaletsky et al. [30] (Additional file **5**)  Additional file 5: Table S5. X and Y gametology gene list
Genes (17): AMELY DDX3Y EIF1AY KDM5D NLGN4Y PCDH11Y RBMY1A1 RPS4Y1 RPS4Y2 SRY TBL1Y TGIF2LY TMSB4Y USP9Y UTY VCY ZFY

Column: 13293_2022_470_MOESM5_ESM.xlsx-First_trimester-Geneid; 13293_2022_470_MOESM5_ESM.xlsx-First_trimester_X_Y-Geneid; 13293_2022_470_MOESM5_ESM.xlsx-Term-Geneid; 13293_2022_470_MOESM5_ESM.xlsx-Term_X_Y-Geneid
Caption: a combination of Godfrey et al. [29] and Skaletsky et al. [30] (Additional file **5**)  Additional file 5: Table S5. X and Y gametology gene list
Genes (14): DDX3X EIF1AX KDM5C KDM6A NLGN4X PCDH11X PRKX RBMX RPS4X TBL1X TMSB4X USP9X VCX ZFX

Column: 13293_2022_470_MOESM12_ESM.xlsx-First_trimester-Geneid
Caption: is involved in known diseases or disorders, particularly with known pregnancy complications (Additional file **12**)  Additional file 12: Table S12. Gene function annotation information and association with pregnancy complications for the first and term sex-differentially expressed genes
Genes (229): ABHD13 ACADSB ACSL1 ADGRL3 AEN AKAP17A ALDH3B2 ALDH6A1 AP1AR ARHGDIA ARMCX3 ARMCX6 ASMTL ASPH ATF2 BAG2 BCLAF3 BEX1 BIRC2 BIVM BMI1 BMPR1A BRCC3 BRMS1 C9orf40 CAPN6 CBR4 CCDC186 CCNC CD24 CD2AP CD99 CDC50A CDK2AP2 CDKN1A CEBPZOS CEP290 CGGBP1 CHM CPNE3 CTDNEP1 CYREN DBT DCP2 DDHD2 DDIT3 DDX28 DDX3X DDX3Y DENR DGKZ DIPK1A DNAJB14 DNAJB4 DPY19L3 DPY19L4 DR1 EEF1AKMT2 EFS EIF1AX EIF1AY EIF2S3 ELMOD2 ENC1 ETNK1 FANCM FBXL5 FPGT FRA10AC1 GCLM GLRX2 GLS GMEB2 GNA13 GNB2 GOPC GPR137 HDIP1 HID1 HOMER1 HS6ST2 HSD17B10 ITGB8 JMJD4 KDM5C KDM5D KDM6A KRAS KXD1 LARP4 LCORL LRRC61 LUC7L2 LYPLAL1 MAGEH1 MANEA MAP3K6 MBNL1 MBTPS2 MIER1 MME MOB1A MTX1 NAA30 NDUFC2 NECTIN1 NEK1 NEU3 NHLRC3 NIPSNAP2 NT5DC1 NUDT10 NUDT4 OFD1 OSBPL3 OSBPL8 OTUD7B OXR1 PABIR2 PAQR3 PARD6B PCDH11Y PCMTD2 PCYOX1 PHTF1 PIGF PIGN PLBD2 PLCXD1 PLEKHA8 PLEKHF2 PNPLA8 PNRC1 POLG POLG2 POLK POLR2E PPP1R12C PPP1R2 PRCC PSMA1 PSME3 PTAR1 PUDP RAB21 RAB27B RAB30 RASSF3 RASSF6 RDH10 REL RMND5B RNF217 RNF25 RO60 RPS4X RPS4Y1 SACM1L SAXO6 SERPING1 SF3A1 SIN3B SLC25A16 SLC25A36 SLC25A40 SLC27A4 SLC2A13 SLC35D1 SLK SMC1A SMCHD1 SMIM13 SMIM14 SOCS6 SPCS3 SPOPL SREBF1 STEEP1 STRN4 STS STX7 SYPL1 TARBP2 TBC1D32 THAP3 THOC2 TIFA TINF2 TLE2 TLE5 TMEM144 TMEM168 TMEM222 TMEM263 TMEM64 TMLHE TMTC3 TNIK TNPO1 TRAPPC2 TUBG1 UBA5 UBQLN4 UMAD1 USE1 USP9Y UTY WASHC4 WDFY1 YIPF6 ZBED1 ZBTB44 ZDHHC17 ZDHHC21 ZFAND5 ZFPL1 ZFX ZFY ZMYM1 ZNF267 ZNF300 ZNF451 ZNF730 ZNF780A ZNG1E ZNRD2 ZRSR2 ZSWIM8 ZYX

Column: 13293_2022_470_MOESM12_ESM.xlsx-Term-Geneid; 13293_2022_470_MOESM10_ESM.xlsx-Sheet1-term
Genes (35): BCLAF3 CD99 CDK16 CHM DDX3X DDX3Y DIPK2B EIF1AX EIF1AY EIF2S3 EIF2S3B HDAC8 HSD17B10 KDM5C KDM5D KDM6A LAS1L MBTPS2 NAA10 PCDH11Y PRKCE PUDP RPS4X RPS4Y1 RPS6KA6 SMC1A STS TXLNG UBA1 USP9Y UTY VAMP7 ZFX ZFY ZRSR2

Column: 13293_2022_470_MOESM6_ESM.xlsx-innateDB-Geneid
Caption: was calculated for 979 innate immune genes, as defined by InnateDB [33] (Additional file **6**)  Additional file 6: Table S6. Sex differences in innate immune genes
Genes (963): AAMP ABCA1 ABCG1 ABL1 ACAP1 ACE2 ACHE ADAM10 ADAR ADCY8 ADIPOQ ADRB2 AGER AHR AHSG AICDA AIM2 AIMP1 AIP AIRE AKAP10 AKNA AKT1 AMFR ANGPT1 ANKRD17 ANO6 ANXA1 ANXA2 ANXA4 AP3B1 APCS APOA1 APOBEC3A APOBEC3B APOBEC3G APOH AQP3 ARF6 ARG1 ARHGAP15 ARRB2 ASCC3 ATF2 ATF3 ATF4 ATG12 ATG16L1 ATG5 ATG9A AVP AXL AZI2 BCAR1 BCL10 BCL2 BCL2A1 BCL3 BDKRB2 BECN1 BGN BID BIRC2 BIRC3 BIRC5 BMX BPIFA1 BST2 BTK BTN3A1 BTN3A2 BTN3A3 C1QA C1QB C1QBP C1QC C1R C1S C2 C3 C4A C4B C4BPA C4BPB C5 C5AR1 C5AR2 C6 C7 C8A C8B C8G C9 CACTIN CALCA CALCOCO2 CALM1 CAMK2A CAMKK2 CAMP CAPRIN1 CARD16 CARD18 CARD6 CARD9 CASP1 CASP10 CASP12 CASP4 CASP6 CASP7 CASP8 CAV1 CBL CCDC88A CCL1 CCL17 CCL2 CCL5 CCNA2 CCNT1 CCR3 CCR4 CCR6 CCR7 CD14 CD180 CD1D CD200 CD209 CD22 CD27 CD274 CD300A CD300E CD300LF CD36 CD37 CD46 CD53 CD5L CD63 CD8A CDK6 CDK9 CDKN2A CEACAM1 CEACAM8 CEBPB CEBPD CEBPE CFB CFH CFLAR CFP CFTR CGAS CHGA CHUK CISH CLEC1B CLEC4C CLEC4D CLEC4E CLEC6A CLEC7A CLEC9A CLTC CMA1 CNOT4 CNOT8 CNPY3 COLEC12 COPS5 COPS8 CORO2A COX5B CR2 CREB1 CRKL CRP CSF2RB CSK CTCF CTLA4 CTNNAL1 CTNNB1 CTSB CTSD CTSG CTSH CTSK CTSL CTSS CXCL10 CXCL11 CXCL12 CXCL14 CXCL2 CXCL8 CXCL9 CXCR1 CXCR2 CXCR3 CXCR4 CYBA CYBB CYLD CYTIP DAB2IP DCD DCN DDIT3 DDX1 DDX21 DDX3X DDX41 DDX60L DEFA1 DEFA3 DEFA4 DEFA5 DEFA6 DEFB1 DEFB103A DEFB103B DEFB4B DHCR24 DHX33 DHX36 DHX58 DHX9 DICER1 DLK1 DMBT1 DNM1L DOK3 DR1 DUOX1 DUOX2 DUSP1 DUSP10 DUSP16 DYNC2I2 E2F1 ECSIT EDIL3 EDN1 EFTUD2 EGFR EGLN2 EGR1 EHMT2 EIF2AK2 EIF4E ELANE ELAVL1 ELF1 ELF4 ELMOD2 ELOB ELOC ELP2 EPOR EPS8 ERAP1 ERBIN ERN1 ETS1 F11 F2R F2RL1 F2RL2 F2RL3 FADD FANCC FBXW5 FCGR1A FCGR2A FCN1 FCN2 FCN3 FFAR2 FGF7 FLI1 FLT4 FOXA2 FOXO3 FPR1 FPR2 FREM1 FSTL1 FXR1 FZD1 G3BP1 GAB1 GAS6 GATA4 GATA6 GBP2 GJA1 GLI1 GLRX GNAI2 GNAI3 GNB2 GOPC GP2 GPR33 GPSM1 GRK5 GRN GSK3A GSK3B GSTP1 GZMM HACE1 HAMP HAVCR2 HDAC1 HDAC11 HDAC2 HERC5 HIF1A HIF1AN HLA-E HMGB1 HMGB2 HMGB3 HMGN2 HMOX1 HNRNPL HOXA9 HP HRAS HRG HRH4 HSF1 HSP90AA1 HSP90B1 HSPA14 HSPA1A HSPBP1 HSPD1 ICAM1 IDO1 IFI16 IFI27 IFI6 IFIH1 IFIT1 IFIT2 IFIT3 IFIT5 IFITM1 IFITM2 IFITM3 IFNA1 IFNA2 IFNAR1 IFNB1 IFNG IFNGR1 IFNGR2 IFNL1 IFNL2 IFNL3 IFRD1 IGF1 IGF1R IKBKB IKBKE IKBKG IL10 IL12A IL12B IL13 IL13RA1 IL15 IL17A IL17C IL17F IL17RE IL18 IL18R1 IL19 IL1A IL1B IL1R1 IL1R2 IL1RAP IL1RAPL1 IL2 IL21 IL22 IL22RA2 IL23A IL25 IL27 IL2RB IL2RG IL31 IL32 IL33 IL33R IL36R IL37 IL4 IL4R IL6 IL6ST IL7R IL9 ILF3 IMPDH2 ING4 INPP5D INSIG1 IP6K1 IRAK1 IRAK1BP1 IRAK2 IRAK3 IRAK4 IRF1 IRF2 IRF2BP1 IRF3 IRF4 IRF5 IRF6 IRF7 IRF8 IRF9 ISG15 ISG20 ITCH ITGA3 ITGAM ITGAV ITGAX ITGB1 ITGB2 ITGB3 ITPR1 ITPR3 JAK1 JAK2 JAK3 JAM3 JMJD6 JUN KAT2B KCNJ8 KDM1A KHSRP KIR3DL2 KITLG KLK1 KPNA1 LAIR1 LAT LCN2 LEP LGALS1 LGALS2 LGALS3 LGALS4 LGALS8 LGALS9 LGMN LILRA2 LILRA4 LPCAT2 LRRFIP1 LRRFIP2 LRRK2 LST1 LTB4R LTBR LY86 LY9 LY96 LYN MAFB MALT1 MAP1LC3C MAP2K1 MAP2K2 MAP2K3 MAP2K4 MAP2K6 MAP2K7 MAP3K1 MAP3K12 MAP3K14 MAP3K3 MAP3K4 MAP3K5 MAP3K7 MAP3K8 MAPK1 MAPK14 MAPK8 MAPK9 MAPKAPK2 MARCO MASP1 MASP2 MAVS MBL2 MEFV MERTK MFF MFN1 MFN2 MID1 MID2 MIF MKNK1 MLST8 MMP12 MMP7 MMP9 MOV10 MRGPRX2 MS4A8 MSR1 MST1R MTA1 MTOR MUC1 MUL1 MX1 MX2 MYD88 MYH9 NAIP NAMPT NCKAP1L NEU1 NFAT5 NFATC2 NFATC3 NFATC4 NFE2L2 NFIL3 NFKB1 NFKB2 NFKBIA NFKBIB NFKBIE NFKBIZ NKIRAS1 NKIRAS2 NLRC3 NLRC4 NLRC5 NLRP1 NLRP10 NLRP11 NLRP12 NLRP13 NLRP14 NLRP2 NLRP3 NLRP4 NLRP5 NLRP6 NLRP7 NLRP8 NLRP9 NLRX1 NOD1 NOD2 NOS2 NOTCH1 NOX1 NOX4 NOXA1 NR1H3 NR1H4 NR3C1 NR4A3 NRAS NRIP1 NTN1 NUMBL NUP153 NUP214 NXN OAS1 OAS2 OAS3 OLFM4 OPTN ORAI1 OTUB1 OTUB2 OTUD5 OTUD7B P2RX7 P2RY14 PACSIN1 PARD3 PCBP1 PCBP2 PDCD1 PDCD1LG2 PDE12 PELI1 PELI2 PELI3 PGLYRP1 PGLYRP2 PGLYRP3 PGLYRP4 PIAS1 PIAS2 PIAS3 PIAS4 PIK3AP1 PIK3C3 PIK3CA PIK3CB PIK3R1 PIN1 PKLR PKN1 PLA2G2A PLA2G4A PLAUR PLCG2 PLEC PLG PLK1 PLSCR1 PLTP PLXNA4 PMAIP1 PML POLR2F PPARG PPARGC1A PPARGC1B PPIA PPP1CA PPP1CC PPP3CA PPP3R1 PPP4C PQBP1 PRKACA PRKCA PRKCD PRKCE PRKDC PRKN PRKRA PRKX PRMT1 PROCR PROS1 PRTN3 PSMA7 PSTPIP1 PTAFR PTCH1 PTEN PTGES PTGES2 PTGS2 PTK2 PTK2B PTMA PTPN11 PTPN2 PTPN6 PTPRC PTX3 PURA PYCARD RAB11A RAC1 RAC2 RACK1 RAD21 RAD23A RAG1 RANBP9 RARRES2 RASGEF1B RB1 RBCK1 RCAN1 RCOR1 REL RELA RELB REST RETNLB RFTN1 RGMB RGS2 RHBDF2 RICTOR RIGI RIPK1 RIPK2 RIPK3 RNASE7 RNASEL RNF125 RNF135 RNF31 RNF41 RNF5 RORA RORC RPL19 RPS19 RPS6KA4 RPS6KA5 RSAD2 RUBCN RUNX3 RUSC1 RXRA S100A10 S100A12 S100A8 S100A9 SAMHD1 SARM1 SCAF11 SCAMP5 SCARB1 SCARF1 SCN5A SDC4 SELE SELENOK SEMA3A SENP2 SERPINB9 SERPINE1 SERPING1 SFTPA2 SFTPD SH2D1A SHARPIN SIAH1 SIAH2 SIGIRR SIGLEC1 SIGLEC10 SIGLEC11 SIGLEC15 SIGLEC5 SIGLEC6 SIGLEC7 SIGLEC8 SIGLEC9 SIRPA SIRT1 SIVA1 SKP2 SLAMF1 SLAMF6 SLAMF7 SLAMF8 SLAMF9 SLC15A4 SLC22A3 SLX4 SMAD3 SMAD4 SMAD6 SMAD7 SMARCA2 SMARCA4 SMARCE1 SNAP23 SNCA SNX27 SOCS1 SOCS2 SOCS3 SOCS5 SOCS6 SPHK1 SPI1 SPINK5 SPON2 SPP1 SQSTM1 SRC SREBF1 SREBF2 SRXN1 STAP2 STAT1 STAT2 STAT3 STAT4 STAT5A STAT5B STAT6 STIM1 STING1 STUB1 SUGT1 SYK SYP TAB1 TAB2 TAB3 TANK TAX1BP1 TBK1 TBKBP1 TCF4 TECPR1 TET2 THBS1 THRB TICAM1 TICAM2 TIFA TIPE2 TIRAP TLR1 TLR10 TLR2 TLR3 TLR4 TLR5 TLR6 TLR7 TLR8 TLR9 TNF TNFAIP3 TNFRSF12A TNFRSF13B TNFRSF18 TNFRSF1A TNFRSF1B TNFRSF9 TNFSF10 TNFSF11 TNFSF9 TNIP1 TNIP3 TNK1 TOLLIP TOMM70 TP53 TP63 TP73 TPP2 TPSB2 TPST1 TRADD TRAF1 TRAF2 TRAF3 TRAF5 TRAF6 TRAFD1 TRAIP TRAT1 TREM1 TREM2 TREML2 TRIB2 TRIB3 TRIM13 TRIM14 TRIM15 TRIM21 TRIM22 TRIM23 TRIM24 TRIM25 TRIM26 TRIM27 TRIM28 TRIM32 TRIM36 TRIM37 TRIM38 TRIM42 TRIM45 TRIM47 TRIM49 TRIM5 TRIM50 TRIM55 TRIM56 TRIM58 TRIM6 TRIM60 TRIM61 TRIM62 TRIM63 TRIM65 TRIM66 TRIM67 TRIM7 TRIM71 TRIM8 TRIM9 TRPM2 TRPV2 TSC1 TSC22D3 TUFM TXNIP TYK2 TYRO3 UBD UBE2N UBE2V2 UBE2W UBQLN1 UCHL1 UCP2 ULK1 UNC5CL UNC93B1 USP17L2 USP2 USP4 USP7 VASP VDR VEGFA VEGFC VENTX VLDLR VPS45 WAS WDR62 WFDC12 WNT2B WNT3A WNT9B XBP1 XDH XIAP XRCC5 XRCC6 YJEFN3 YWHAE YY1 ZBP1 ZBTB16 ZC3H12A ZC3HAV1 ZFPM1 ZFPM2 ZMYND11

Column: 13293_2022_470_MOESM6_ESM.xlsx-first_trimester_placentas-Geneid; 13293_2022_470_MOESM6_ESM.xlsx-first_trimester_adjusted_p-valu-Geneid
Caption: was calculated for 979 innate immune genes, as defined by InnateDB [33] (Additional file **6**)  Additional file 6: Table S6. Sex differences in innate immune genes
Genes (620): AAMP ABCA1 ABCG1 ABL1 ADAM10 ADAR AHR AIMP1 AIP AKAP10 AKNA AKT1 AMFR ANGPT1 ANKRD17 ANO6 ANXA1 ANXA2 ANXA4 AP3B1 AQP3 ARF6 ARRB2 ASCC3 ATF2 ATF3 ATF4 ATG12 ATG16L1 ATG5 ATG9A AXL AZI2 BCAR1 BCL10 BCL2 BCL2A1 BECN1 BGN BID BIRC2 BIRC5 BST2 BTK BTN3A1 BTN3A2 BTN3A3 C1QA C1QB C1QBP C1QC C1R C1S C5AR1 C7 CALCOCO2 CALM1 CAMKK2 CAPRIN1 CARD16 CARD18 CARD6 CASP1 CASP4 CASP6 CASP7 CASP8 CAV1 CBL CCDC88A CCL2 CCNA2 CCNT1 CCR7 CD14 CD180 CD200 CD274 CD300A CD36 CD37 CD46 CD53 CD5L CD63 CDK6 CDK9 CEBPB CEBPD CFLAR CHUK CISH CLTC CNOT4 CNOT8 CNPY3 COLEC12 COPS5 COPS8 CORO2A COX5B CREB1 CRKL CSF2RB CSK CTCF CTNNAL1 CTNNB1 CTSB CTSD CTSH CTSK CTSS CXCL10 CXCL14 CXCL9 CXCR4 CYBA CYBB CYLD DAB2IP DCN DDIT3 DDX1 DDX21 DDX3X DDX41 DDX60L DHCR24 DHX33 DHX36 DHX58 DHX9 DICER1 DLK1 DNM1L DR1 DUOX1 DUSP1 DUSP10 DUSP16 DYNC2I2 E2F1 ECSIT EFTUD2 EGFR EGLN2 EGR1 EIF2AK2 EIF4E ELAVL1 ELF1 ELF4 ELMOD2 ELP2 EPOR EPS8 ERAP1 ERN1 ETS1 F2RL1 FADD FBXW5 FCGR1A FCGR2A FLI1 FLT4 FOXO3 FPR1 FREM1 FSTL1 FXR1 FZD1 G3BP1 GAB1 GAS6 GATA4 GATA6 GBP2 GJA1 GLRX GNAI2 GNAI3 GNB2 GOPC GPSM1 GRK5 GRN GSK3A GSK3B GSTP1 HACE1 HAVCR2 HDAC1 HDAC11 HDAC2 HERC5 HIF1A HIF1AN HLA-E HMGB1 HMGB2 HMGB3 HMGN2 HMOX1 HNRNPL HRAS HSF1 HSP90AA1 HSP90B1 HSPA14 HSPA1A HSPBP1 HSPD1 ICAM1 IDO1 IFI16 IFI27 IFI6 IFIH1 IFIT1 IFIT2 IFIT3 IFIT5 IFITM1 IFITM2 IFITM3 IFNAR1 IFNGR1 IFNGR2 IFRD1 IGF1 IGF1R IKBKB IKBKE IKBKG IL13RA1 IL1R1 IL1R2 IL1RAP IL22RA2 IL27 IL2RB IL33 IL4R IL6ST ILF3 IMPDH2 ING4 INSIG1 IP6K1 IRAK1 IRAK4 IRF1 IRF2 IRF2BP1 IRF3 IRF5 IRF6 IRF7 IRF8 ISG15 ITCH ITGA3 ITGAM ITGAV ITGB1 ITGB2 ITGB3 ITPR3 JAK1 JAK2 JAK3 JAM3 JMJD6 JUN KAT2B KHSRP KITLG KPNA1 LEP LGALS1 LGALS3 LGALS8 LGALS9 LGMN LPCAT2 LRRFIP1 LRRFIP2 LTBR LY86 LY96 LYN MAFB MALT1 MAP2K1 MAP2K2 MAP2K3 MAP2K4 MAP2K6 MAP2K7 MAP3K1 MAP3K3 MAP3K4 MAP3K5 MAP3K7 MAP3K8 MAPK1 MAPK14 MAPK8 MAPK9 MAPKAPK2 MARCO MASP1 MAVS MERTK MFF MFN1 MFN2 MID1 MIF MKNK1 MLST8 MMP12 MMP9 MOV10 MSR1 MTA1 MTOR MUL1 MX1 MYD88 MYH9 NAMPT NCKAP1L NEU1 NFAT5 NFATC2 NFATC3 NFE2L2 NFIL3 NFKB1 NFKB2 NFKBIA NFKBIB NFKBIE NFKBIZ NKIRAS1 NKIRAS2 NLRC5 NLRP2 NLRX1 NOD1 NOS2 NOTCH1 NR1H3 NR3C1 NRAS NRIP1 NUP153 NUP214 NXN OAS1 OAS2 OAS3 OPTN ORAI1 OTUB1 OTUB2 OTUD5 OTUD7B P2RX7 PARD3 PCBP1 PCBP2 PDCD1LG2 PDE12 PELI1 PELI3 PIAS1 PIAS3 PIAS4 PIK3AP1 PIK3C3 PIK3CA PIK3CB PIK3R1 PIN1 PKN1 PLA2G2A PLA2G4A PLAUR PLCG2 PLEC PLK1 PLSCR1 PLTP PMAIP1 PML POLR2F PPARG PPIA PPP1CA PPP1CC PPP3CA PPP3R1 PPP4C PQBP1 PRKACA PRKCA PRKCD PRKCE PRKDC PRKRA PRKX PRMT1 PROCR PROS1 PSMA7 PTAFR PTEN PTGES PTGES2 PTK2 PTK2B PTMA PTPN11 PTPN2 PTPN6 PTPRC PURA PYCARD RAB11A RAC1 RAC2 RAD21 RAD23A RANBP9 RARRES2 RASGEF1B RB1 RBCK1 RCAN1 RCOR1 REL RELA RELB REST RFTN1 RGMB RGS2 RICTOR RIGI RIPK1 RIPK2 RNASEL RNF135 RNF31 RNF41 RNF5 RPL19 RPS19 RPS6KA4 RPS6KA5 RSAD2 RUSC1 RXRA S100A10 S100A8 S100A9 SAMHD1 SCAF11 SCARB1 SDC4 SENP2 SERPINB9 SERPINE1 SERPING1 SHARPIN SIAH1 SIAH2 SIGIRR SIGLEC1 SIGLEC6 SIRPA SIRT1 SIVA1 SKP2 SLC15A4 SLC22A3 SLX4 SMAD3 SMAD4 SMAD6 SMAD7 SMARCA2 SMARCA4 SNAP23 SNCA SNX27 SOCS1 SOCS2 SOCS3 SOCS5 SOCS6 SPI1 SPON2 SPP1 SQSTM1 SRC SREBF1 SREBF2 STAP2 STAT1 STAT2 STAT3 STAT4 STAT5A STAT5B STAT6 STIM1 STING1 STUB1 SUGT1 SYK TANK TAX1BP1 TBK1 TCF4 TECPR1 TET2 THBS1 THRB TICAM1 TIFA TIPE2 TIRAP TLR1 TLR3 TLR4 TLR7 TNFAIP3 TNFRSF12A TNFRSF1A TNFRSF1B TNFSF10 TNIP1 TOLLIP TP53 TP63 TPP2 TPST1 TRADD TRAF2 TRAF3 TRAF5 TRAF6 TRAFD1 TRAIP TREM1 TREM2 TREML2 TRIB2 TRIB3 TRIM13 TRIM14 TRIM21 TRIM22 TRIM23 TRIM24 TRIM25 TRIM28 TRIM32 TRIM37 TRIM38 TRIM45 TRIM47 TRIM5 TRIM55 TRIM56 TRIM58 TRIM6 TRIM62 TRIM65 TRIM66 TRIM71 TRIM8 TRPM2 TRPV2 TSC1 TSC22D3 TUFM TXNIP TYK2 TYRO3 UBE2N UBE2V2 UBE2W UBQLN1 UCP2 ULK1 UNC93B1 USP4 USP7 VASP VEGFC VLDLR VPS45 WAS WNT3A XBP1 XDH XIAP XRCC5 XRCC6 YWHAE YY1 ZC3H12A ZC3HAV1 ZMYND11

Column: 13293_2022_470_MOESM6_ESM.xlsx-term_placentas-Geneid; 13293_2022_470_MOESM6_ESM.xlsx-term_adjusted_p-value_0_05-Geneid
Caption: was calculated for 979 innate immune genes, as defined by InnateDB [33] (Additional file **6**)  Additional file 6: Table S6. Sex differences in innate immune genes
Genes (615): AAMP ABCA1 ABCG1 ABL1 ADAM10 ADAR ADRB2 AHR AICDA AIMP1 AIP AKAP10 AKNA AKT1 AMFR ANGPT1 ANKRD17 ANO6 ANXA1 ANXA2 ANXA4 AP3B1 AQP3 ARF6 ARRB2 ASCC3 ATF2 ATF3 ATF4 ATG12 ATG16L1 ATG5 ATG9A AXL AZI2 BCAR1 BCL10 BCL2 BCL3 BECN1 BGN BIRC2 BIRC5 BST2 BTN3A1 BTN3A2 BTN3A3 C1QA C1QB C1QBP C1QC C1R C1S C3 C5AR1 C7 C9 CALCOCO2 CALM1 CAMKK2 CAPRIN1 CARD16 CARD18 CARD6 CASP1 CASP10 CASP4 CASP6 CASP7 CASP8 CAV1 CBL CCL2 CCL5 CCNA2 CCNT1 CD14 CD200 CD209 CD274 CD36 CD46 CD53 CD63 CDK6 CDK9 CEACAM1 CEBPB CEBPD CFH CFLAR CHUK CISH CLTC CNOT4 CNOT8 CNPY3 COLEC12 COPS5 COPS8 COX5B CREB1 CRKL CSF2RB CSK CTCF CTNNAL1 CTNNB1 CTSB CTSD CTSH CTSK CTSS CXCL10 CXCL14 CXCL9 CXCR4 CYBA CYBB CYLD DAB2IP DCN DDIT3 DDX1 DDX21 DDX3X DDX41 DDX60L DHCR24 DHX33 DHX36 DHX58 DHX9 DICER1 DLK1 DNM1L DOK3 DR1 DUOX1 DUSP1 DUSP10 DUSP16 DYNC2I2 E2F1 ECSIT EDN1 EFTUD2 EGFR EGLN2 EGR1 EIF2AK2 EIF4E ELAVL1 ELF1 ELF4 ELMOD2 ELP2 EPOR EPS8 ERAP1 ERN1 ETS1 F2R FADD FBXW5 FCGR1A FCGR2A FLI1 FLT4 FOXO3 FPR1 FSTL1 FXR1 FZD1 G3BP1 GAB1 GAS6 GBP2 GJA1 GLRX GNAI2 GNAI3 GNB2 GOPC GRK5 GRN GSK3A GSK3B GSTP1 HACE1 HAVCR2 HDAC1 HDAC2 HERC5 HIF1A HIF1AN HLA-E HMGB1 HMGB2 HMGB3 HMGN2 HMOX1 HNRNPL HRAS HSF1 HSP90AA1 HSP90B1 HSPA14 HSPA1A HSPBP1 HSPD1 ICAM1 IDO1 IFI16 IFI27 IFI6 IFIH1 IFIT1 IFIT2 IFIT3 IFIT5 IFITM1 IFITM2 IFITM3 IFNAR1 IFNGR1 IFNGR2 IFRD1 IGF1 IGF1R IKBKB IKBKG IL13RA1 IL1R1 IL1R2 IL1RAP IL22RA2 IL27 IL2RB IL32 IL33 IL33R IL4R IL6ST ILF3 IMPDH2 ING4 INPP5D INSIG1 IP6K1 IRAK1 IRAK3 IRAK4 IRF1 IRF2 IRF2BP1 IRF3 IRF6 ISG15 ISG20 ITCH ITGA3 ITGAM ITGAV ITGB1 ITGB2 ITGB3 ITPR1 ITPR3 JAK1 JAK2 JAK3 JAM3 JMJD6 JUN KAT2B KHSRP KITLG KPNA1 LEP LGALS1 LGALS3 LGALS8 LGALS9 LGMN LPCAT2 LRRFIP1 LRRFIP2 LTBR LY96 LYN MAFB MALT1 MAP1LC3C MAP2K1 MAP2K2 MAP2K3 MAP2K4 MAP2K7 MAP3K1 MAP3K14 MAP3K3 MAP3K4 MAP3K5 MAP3K7 MAP3K8 MAPK1 MAPK14 MAPK8 MAPK9 MAPKAPK2 MAVS MERTK MFF MFN1 MFN2 MID1 MIF MKNK1 MLST8 MMP12 MOV10 MSR1 MTA1 MTOR MUC1 MUL1 MX1 MYD88 MYH9 NAMPT NCKAP1L NEU1 NFAT5 NFATC2 NFATC3 NFATC4 NFE2L2 NFIL3 NFKB1 NFKB2 NFKBIA NFKBIB NFKBIZ NKIRAS1 NKIRAS2 NLRC5 NLRP1 NLRP10 NLRP2 NLRX1 NOD1 NOTCH1 NR1H3 NR3C1 NRAS NRIP1 NUP153 NUP214 NXN OAS1 OAS2 OAS3 OPTN ORAI1 OTUB1 OTUB2 OTUD5 OTUD7B P2RX7 PARD3 PCBP1 PCBP2 PDCD1LG2 PDE12 PELI1 PIAS1 PIAS3 PIAS4 PIK3AP1 PIK3C3 PIK3CA PIK3CB PIK3R1 PIN1 PKN1 PLA2G2A PLCG2 PLEC PLK1 PLSCR1 PLTP PMAIP1 PML POLR2F PPARG PPIA PPP1CA PPP1CC PPP3CA PPP3R1 PPP4C PQBP1 PRKACA PRKCA PRKCD PRKCE PRKDC PRKRA PRKX PRMT1 PROCR PROS1 PSMA7 PTAFR PTEN PTGES PTGES2 PTK2 PTK2B PTMA PTPN11 PTPN2 PTPN6 PTPRC PURA RAB11A RAC1 RAC2 RAD21 RAD23A RANBP9 RARRES2 RASGEF1B RB1 RBCK1 RCAN1 RCOR1 REL RELA RELB REST RFTN1 RGMB RGS2 RICTOR RIGI RIPK1 RIPK2 RNASEL RNF135 RNF31 RNF41 RNF5 RORA RPL19 RPS19 RPS6KA4 RPS6KA5 RSAD2 RUSC1 RXRA S100A10 S100A8 S100A9 SAMHD1 SCAF11 SCARB1 SCARF1 SDC4 SENP2 SERPINB9 SERPINE1 SERPING1 SHARPIN SIAH1 SIAH2 SIGIRR SIGLEC1 SIGLEC6 SIRPA SIRT1 SIVA1 SKP2 SLC15A4 SLC22A3 SLX4 SMAD3 SMAD4 SMAD6 SMAD7 SMARCA2 SMARCA4 SMARCE1 SNAP23 SNCA SNX27 SOCS1 SOCS2 SOCS3 SOCS5 SOCS6 SPI1 SPINK5 SPON2 SPP1 SQSTM1 SRC SREBF1 SREBF2 STAP2 STAT1 STAT2 STAT3 STAT4 STAT5A STAT5B STAT6 STIM1 STING1 STUB1 SUGT1 SYK TANK TAX1BP1 TBK1 TCF4 TECPR1 TET2 THBS1 THRB TICAM1 TIFA TIRAP TLR1 TLR2 TLR3 TLR4 TLR5 TLR7 TNFAIP3 TNFRSF12A TNFRSF1A TNFRSF1B TNFSF10 TNIP1 TOLLIP TP53 TP63 TPP2 TPST1 TRADD TRAF2 TRAF3 TRAF6 TRAFD1 TREM1 TREM2 TREML2 TRIB2 TRIM13 TRIM14 TRIM21 TRIM22 TRIM23 TRIM24 TRIM25 TRIM28 TRIM32 TRIM37 TRIM38 TRIM45 TRIM5 TRIM56 TRIM58 TRIM6 TRIM62 TRIM66 TRIM8 TRPV2 TSC1 TSC22D3 TUFM TXNIP TYK2 UBE2N UBE2V2 UBE2W UBQLN1 UCP2 ULK1 UNC5CL UNC93B1 USP4 USP7 VASP VDR VEGFC VLDLR VPS45 WAS WNT2B WNT3A XBP1 XDH XIAP XRCC5 XRCC6 YJEFN3 YWHAE YY1 ZBTB16 ZC3H12A ZC3HAV1 ZMYND11

Column: 13293_2022_470_MOESM10_ESM.xlsx-Sheet1-Re-process_of_Gonzalez_2021
Caption: compound catabolic, branched-chain amino acid catabolic, and positive regulation of protein K63-linked ubiquitination processes. NUDT**10**  Additional file 10: Table S10. Unique and shared sex-differentially expressed genes between first trimester and term placentas
Genes (197): ABHD13 ACADSB ACSL1 ADGRL3 AEN AKAP17A ALDH3B2 ALDH6A1 AP1AR ARHGDIA ASMTL ASPH ATF2 BAG2 BCLAF3 BEX1 BIRC2 BIVM BMI1 BMPR1A BRMS1 C9orf40 CAPN6 CBR4 CCDC186 CCNC CD24 CD2AP CD99 CDC50A CDK2AP2 CDKN1A CEBPZOS CEP290 CGGBP1 CPNE3 CTDNEP1 CYREN DBT DCP2 DDHD2 DDIT3 DDX28 DENR DGKZ DIPK1A DNAJB14 DNAJB4 DPY19L3 DPY19L4 DR1 EEF1AKMT2 EFS EIF2S3 ELMOD2 ENC1 ETNK1 FANCM FBXL5 FPGT FRA10AC1 GCLM GLRX2 GLS GMEB2 GNA13 GNB2 GOPC GPR137 HDIP1 HID1 HOMER1 HS6ST2 HSD17B10 JMJD4 KRAS KXD1 LARP4 LCORL LRRC61 LUC7L2 LYPLAL1 MAGEH1 MANEA MAP3K6 MBNL1 MBTPS2 MIER1 MME MOB1A MTX1 NAA30 NDUFC2 NECTIN1 NEK1 NEU3 NHLRC3 NIPSNAP2 NT5DC1 NUDT10 NUDT4 OSBPL8 OTUD7B OXR1 PABIR2 PAQR3 PARD6B PCMTD2 PCYOX1 PIGF PIGN PLBD2 PLCXD1 PLEKHA8 PLEKHF2 PNPLA8 PNRC1 POLG POLG2 POLK POLR2E PPP1R12C PPP1R2 PRCC PSMA1 PSME3 PTAR1 RAB21 RAB27B RASSF3 RDH10 REL RMND5B RNF217 RNF25 RO60 SACM1L SAXO6 SERPING1 SF3A1 SIN3B SLC25A16 SLC25A36 SLC25A40 SLC27A4 SLC2A13 SLC35D1 SLK SMCHD1 SMIM13 SMIM14 SOCS6 SPCS3 SPOPL SREBF1 STEEP1 STRN4 STX7 SYPL1 TARBP2 THAP3 THOC2 TIFA TINF2 TLE5 TMEM144 TMEM168 TMEM222 TMEM263 TMEM64 TMLHE TMTC3 TNIK TNPO1 TUBG1 UBA5 UBQLN4 UMAD1 USE1 WASHC4 WDFY1 ZBED1 ZBTB44 ZDHHC17 ZDHHC21 ZFAND5 ZFPL1 ZMYM1 ZNF267 ZNF451 ZNF730 ZNF780A ZNG1E ZNRD2 ZRSR2 ZSWIM8 ZYX

Column: 13293_2022_470_MOESM10_ESM.xlsx-Sheet1-shared_between_Gonzalez_et_al_2018_and_re-processed
Genes (32): ARMCX3 ARMCX6 BRCC3 CHM DDX3X DDX3Y EIF1AX EIF1AY ITGB8 KDM5C KDM5D KDM6A OFD1 OSBPL3 PCDH11Y PHTF1 PUDP RAB30 RASSF6 RPS4X RPS4Y1 SMC1A STS TBC1D32 TLE2 TRAPPC2 USP9Y UTY YIPF6 ZFX ZFY ZNF300

Column: 13293_2022_470_MOESM10_ESM.xlsx-Sheet1-shared_between_first_term_and_gonzalez
Genes (18): CHM DDX3X DDX3Y EIF1AX EIF1AY KDM5C KDM5D KDM6A PCDH11Y PUDP RPS4X RPS4Y1 SMC1A STS USP9Y UTY ZFX ZFY
